Source: Rummagene, which extracts columns of genes from supplementary tables. Genes are given as human symbols even where the study used another organism, and not in the table's order.

Genes (14): C12orf57 C3 SUPT20H C6 C2 TBL1XR1 POLR3H C7 NUCLEOLIN C5 BBS9 PLAC8 C4A C9
Column: 41598_2025_Article_162.nxml-Table_1-ID

Paper: PMC12048569
